Paper: PMC4034583
Source: Rummagene, which extracts columns of genes from supplementary tables. Genes are given as human symbols even where the study used another organism, and not in the table's order.

Column: art0065-3058.nxml--Gene
Caption: showed an association with RA susceptibility that reached significance (P < 0.05): COG6, PVT1, PTPN**2**  Associations of single-nucleotide polymorphisms (SNPs) with rheumatoid arthritis susceptibility in the ImmunoChip discovery cohort, validation cohorts, and meta-analysis*Study ORORTNFSF4CYBRD1SLC9A9BACH2ELMO1PVT1TXNDC4COG6SPRY2RAD51BSOCS3PTPN2
Genes (11): BACH2, COG6, CYBRD1, ELMO1, ERP44, PTPN2, RAD51B, SLC9A9, SOCS3, SPRY2, TNFSF4
